Gene lists read by software from the paper's tables and supplementary files (Rummagene). Names were converted to human gene symbols, whatever the organism studied; row order is not kept.

Genes (29): ARHGEF10 ANO5 ATL1 VIPAS39 AARS1 ACADVL CAV3 ACADS AGRN BAG3 ATXN2 ACVR1 ACTA1 CFL2 ABHD5 CACNA1A ANG POMGNT2 ATP7A ALS2 AGL ALDOA CACNA1S CAPN3 BIN1 AR BSCL2 ATP2A1 ACADM
Column: 13023_2018_859_MOESM1_ESM.docx-0-SEPT9
Caption: and the list of genes detected using this panel are provided in Additional file **1**  NGS protocol and the list of genes in the neuromuscular disorder panel. (DOCX 20 kb)

Genes (29): DHCR24 CRYAB CPT1C DYSF CHRNG DNMT1 CPT1A DAG1 CNTN1 COL6A2 DNAJB6 COLQ CHRND CHRNE DMD CHKB DNM2 DES CTDP1 COL6A1 CPT2 DYNC1H1 COL6A3 DCTN1 CHMP2B DOK7 CLCN1 CHRNA1 CHRNB1
Column: 13023_2018_859_MOESM1_ESM.docx-0-CHAT
Caption: and the list of genes detected using this panel are provided in Additional file **1**  NGS protocol and the list of genes in the neuromuscular disorder panel. (DOCX 20 kb)

Genes (28): GAA GJB1 ETFB FLNC FBN2 GDAP1 ERCC2 GAN ERBB3 GBE1 ERCC6 FUS GFPT1 ETFDH FIG4 GYS1 FKTN GYG1 FKRP HADHA HADH G6PC1 FGD4 EMD ENO3 GLE1 FHL1 ETFA
Column: 13023_2018_859_MOESM1_ESM.docx-0-EGR2
Caption: and the list of genes detected using this panel are provided in Additional file **1**  NGS protocol and the list of genes in the neuromuscular disorder panel. (DOCX 20 kb)

Genes (29): KCNJ5 KBTBD13 KIF1A LARGE1 KCNA1 KCNJ11 KIF1B LDB3 ITGA7 CRPPA LIFR KCNH2 KCNE2 ELP1 HSPB8 LAMB2 HRAS HOXD10 IGHMBP2 LDHA KCNQ1 KCNJ12 HSPB3 HSPB1 LAMA2 HSPG2 KCNE1 LAMP2 ISCU
Column: 13023_2018_859_MOESM1_ESM.docx-0-HADHB
Caption: and the list of genes detected using this panel are provided in Additional file **1**  NGS protocol and the list of genes in the neuromuscular disorder panel. (DOCX 20 kb)

Genes (29): NEFL OPTN NEB NDRG1 MTM1 PEX11B MFN2 MYH7 PEX10 MYBPC3 MYF6 NGF PEX1 MYH2 MPZ MYOT LMNA MSTN LPIN1 MYH3 LRSAM1 MTMR2 NEFH PABPN1 MYBPC1 MYH8 MED25 MTMR14 MUSK
Column: 13023_2018_859_MOESM1_ESM.docx-0-LITAF
Caption: and the list of genes detected using this panel are provided in Additional file **1**  NGS protocol and the list of genes in the neuromuscular disorder panel. (DOCX 20 kb)

Genes (29): PGAM2 PNPLA2 PGM1 PEX2 PEX16 PHKA1 PEX5 POMT2 POMGNT1 PIP5K1C PGK1 PEX13 PEX7 POMT1 PFKM PEX19 PRPH PEX26 PMP22 PLEC PEX3 PEX6 PHKG2 PEX14 PHKA2 PFN1 PHKB PLEKHG5 PRKAG2
Column: 13023_2018_859_MOESM1_ESM.docx-0-PEX12
Caption: and the list of genes detected using this panel are provided in Additional file **1**  NGS protocol and the list of genes in the neuromuscular disorder panel. (DOCX 20 kb)

Genes (29): PRX SCN4B SLC25A20 SLC37A4 SOD1 PYGL SGCA SLC22A5 SH3TC2 SGCD SBF2 RYR1 SPTLC2 RAPSN SCN4A SLC12A6 RIPK4 SMN2 SGCG RAB7A SMN1 REEP1 SCN5A SPTLC1 PYGM SETX SGCB SIGMAR1 SELENON
Column: 13023_2018_859_MOESM1_ESM.docx-0-PRPS1
Caption: and the list of genes detected using this panel are provided in Additional file **1**  NGS protocol and the list of genes in the neuromuscular disorder panel. (DOCX 20 kb)

Genes (21): UBQLN2 VRK1 TPM2 TARDBP VPS33B TNNI2 TRPV4 WNK1 TTN ZMPSTE24 VAPB TFG TNNT1 TCAP TNNT3 TPM3 VCP YARS1 SYNE2 TRIM32 UBA1
Column: 13023_2018_859_MOESM1_ESM.docx-0-SYNE1
Caption: and the list of genes detected using this panel are provided in Additional file **1**  NGS protocol and the list of genes in the neuromuscular disorder panel. (DOCX 20 kb)

Paper: PMC6092860
